Gene lists read by software from the paper's tables and supplementary files (Rummagene). Names were converted to human gene symbols, whatever the organism studied; row order is not kept.

Genes (31): TLR4, SRF, ESR1, FGF2, BMP4, EGFR, RREB1, ETS1, RUNX1, TLR3, SMAD4, FOXO1, SOX6, E2F3, FOXO3, PRDM5, ESR2, SMAD3, IL3, HIF1A, SOX5, EWSR1, MRTFA, NKX2-5, KLF2, SOX9, NGF, ETS2, BMP2, MYOCD, E2F1
Column: v1.xml-Table_4-Influenced_by

Genes (56): FOXP3, PITPNC1, ADAM9, VCAM1, IL18, AKT2, IL10, TOM1, KHSRP, ULBP1, ABCE1, BAG3, SLC45A3, DNM1, HDAC4, DNMT1, IGFBP2, NRIP1, PLK2, NOTCH3, SWAP70, SOX2, FOXP1, EGR2, TRIB3, SERPINE1, BDNF, TCEAL1, ATG4C, STING1, RGS16, IGFBP5, CYP2A13, SLC7A5, NET1, ADAMTS5, EGFL7, P2RX7, SMAD3, SLC2A3, SHMT2, CRK, SPRED1, HOXA9, ABCC1, BMP2, PLK1, SP1, FEN1, SOX9, PAK4, MERTK, RREB1, DKC1, CXCR4, RASA1
Column: v1.xml-Table_4-Target_Gene

Paper: PMC4039645
